Paper: PMC10053147 (part 5 of 5)
Gene lists read by software from the paper's tables and supplementary files (Rummagene). Names were converted to human gene symbols, whatever the organism studied; row order is not kept.

Column: 13059_2023_2898_MOESM7_ESM.xlsx-Enh-Gene-sgRNA-summ-table-Gene_Target
Genes (485): ABCA3, ABHD8, ACAT1, ADCY3, ADCY9, ADTRP, AGTRAP, AIP, ALDH3B1, ALG1, ALKBH8, AMDHD2, ANKRD13D, ANKS3, ANO10, ANO8, AP5B1, APOLD1, ARHGDIB, ARL2, ARMC6, ARRDC2, ASAP1, ASXL2, ATAD2B, ATF7IP, ATG2A, ATM, ATP13A1, ATP6V0C, ATXN7, BABAM1, BAD, BANF1, BATF2, BBS1, BORCS5, BORCS8, BRICD5, BRMS1, BST2, C11orf24, C11orf65, C11orf68, C12orf60, C19orf12, CAPN1, CASKIN1, CASZ1, CATSPER1, CCDC124, CCDC25, CCDC85B, CCDC88B, CCND1, CCNE1, CCNF, CCS, CD83, CDC42BPG, CDC42EP2, CDCA5, CDIP1, CDK2AP2, CDKN1B, CENPA, CENPO, CEP15, CERS1, CFL1, CHKA, CILP2, CIMIP2C, CLCF1, CLCN6, CLDN11, CLSTN1, CMTM6, CMTM7, CMTM8, CNIH2, COLGALT1, COPE, CORO1B, CORO7, COX8A, CPT1A, CREBBP, CREBL2, CRLF1, CRTC1, CST6, CTNNBIP1, CTSF, CTSW, CTTN, CUL5, CWF19L2, CYRIB, DCTN6, DDA1, DDX10, DDX47, DDX49, DERA, DFFA, DHCR7, DNAJA3, DNAJC27, DNAJC4, DNASE1, DNMT3A, DPF2, DPP3, DPYSL5, DRAP1, DRAXIN, DTNB, DTNBP1, DUSP16, DUSP4, DYNC1LI1, E4F1, ECI1, ECT2, EDN1, EEF2KMT, EFEMP2, EHBP1L1, EHD1, EIF1AD, EIF5A2, ELL, ELOB, ELP3, EMP1, ENO1, EPS8, ESCO2, ESRRA, EXOSC10, EXPH5, EXTL3, FADD, FAM228B, FAM234B, FAM89B, FAU, FBXO16, FBXO2, FBXO44, FBXO6, FCHO1, FDX1, FERMT3, FIBP, FKBP1B, FKBP2, FKBP8, FLRT1, FLYWCH1, FLYWCH2, FNDC3B, FOSL1, FRMD8, FZD3, GAL, GAREM2, GATAD2A, GDF11, GDF15, GFER, GFOD1, GLIS2, GLYR1, GMIP, GPD1L, GPR137, GPR157, GPR19, GPRC5A, GRK2, GSR, GSTP1, GTF2E2, GTPBP3, H2AJ, H4C16, H6PD, HADHA, HADHB, HCFC1R1, HEBP1, HIVEP1, HMBOX1, HMOX2, HOMER3, HSPA13, IFT38, IGHMBP2, IL32, INTS9, ISYNA1, ITSN2, JARID2, JUND, KAT5, KCTD5, KDM2A, KIAA2013, KIF13B, KIF1B, KIF3C, KLC2, KLHL26, KLHL29, KMT5B, KREMEN2, KXD1, LEPROTL1, LPAR2, LRATD2, LRFN4, LRP5, LRP6, LSM4, LTBP3, LTO1, LZIC, MACROD1, MAD2L2, MAGI1, MANSC1, MAP1S, MAP3K11, MAP4K2, MARK2, MAST3, MAU2, MCUR1, MEN1, MFN2, MFSD2B, MGRN1, MIIP, MLST8, MMP25, MPV17L2, MRPL11, MRPL21, MRPL34, MRPL49, MTHFR, MTOR, MUS81, MVB12A, MYC, MYEOV, NAA40, NADSYN1, NAGPA, NCEH1, NCOA1, NDUFA13, NDUFB10, NDUFS8, NDUFV1, NHERF2, NMNAT1, NMRAL1, NOL7, NPAT, NPPB, NPW, NR2C2AP, NRG1, NRIP1, NRXN2, NSMCE2, NTHL1, NUDT16L1, NUDT22, NUDT8, OSBPL10, OTUB1, PACS1, PAM16, PAQR4, PBK, PBX4, PC, PCNX3, PDPK1, PELI3, PEX14, PFN4, PGD, PGLS, PGP, PGPEP1, PHACTR1, PIK3CD, PIK3R2, PITPNM1, PKD1, PKMYT1, PLCB3, PLD1, PLEKHF1, PLOD1, POGLUT3, POLA2, POLD4, POP4, PPFIA1, PPL, PPP1CA, PPP1R14B, PPP2CB, PPP2R5B, PPP6R3, PRDX5, PRICKLE2, PRSS21, PSMD6, PTPRG, PTRHD1, PYGM, RAB10, RAB1B, RAB26, RAB39A, RAB3A, RAD9A, RANBP9, RASGRP2, RBM14, RBM4, RBM4B, RBMS3, RBP7, RBPMS, RCE1, RCOR2, RDX, RELA, RERE, REX1BD, RFXANK, RHOD, RIN1, RNASEH2C, RNF182, RNPS1, ROGDI, RPL18A, RPL22L1, RPS2, RPS6KA4, RPS6KB2, SAC3D1, SARAF, SART1, SCARA3, SCYL1, SELENOI, SF1, SF3B2, SF3B6, SHANK2, SIPA1, SIRT5, SLC25A33, SLC25A42, SLC25A45, SLC27A1, SLC29A2, SLC35F2, SLC35F6, SLC7A14, SLX4, SNX15, SPSB1, SRM, SRRM2, SSBP4, SSH3, STIP1, STRAP, STT3B, SUGP1, SUGP2, SYNGR3, SYVN1, TARDBP, TBC1D24, TBC1D7, TBL3, TCIRG1, TEDC2, TESMIN, TFAP4, TGFBR2, THOC6, THOC7, TIGD3, TIGD7, TM6SF2, TM7SF2, TMEM134, TMEM151A, TMEM161A, TMEM201, TMEM221, TMEM59L, TNFRSF12A, TNFRSF1B, TNFSF10, TNIK, TOP6BL, TP53I3, TPCN2, TRAF7, TRAP1, TRIB1, TRMT112, TRPT1, TSC2, TSHZ3, UBA52, UBALD1, UBE4B, UBIAD1, UBN1, UBXN2A, UBXN8, UNC13A, UNC93B1, UPF1, UQCRFS1, URI1, USP25, VASN, VEGFB, VPS13D, VPS51, WBP11, WDCP, WRN, YIF1A, YJEFN3, ZC3H12C, ZDHHC24, ZFPL1, ZNF101, ZNF14, ZNF174, ZNF200, ZNF205, ZNF213, ZNF253, ZNF263, ZNF395, ZNF430, ZNF431, ZNF486, ZNF493, ZNF500, ZNF506, ZNF597, ZNF598, ZNF626, ZNF66, ZNF682, ZNF708, ZNF714, ZNF737, ZNF738, ZNF75A, ZNF85, ZNF90, ZNF93, ZNHIT2, ZNRD2, ZSCAN32

Column: 13059_2023_2898_MOESM2_ESM.xlsx-BC_Risk_signals-INQUISIT_level_1_genes
Caption: the strongest supporting evidence as level 1, and level 3 as the lowest. At **2**  Additional file 2: Table S1. BC risk signals identified in GWAS and INQUSIT gene predictions. Signals from BC GWAS and INQUISIT gene prediction for these signals
Genes (54): ARRDC3, ATF7IP, ATM, BARX2, BRCA2, CCDC40, CCNE1, CDKAL1, CREBBP, CUX1, DUSP4, DYNC1I2, EBF1, ESR1, EXO1, FBXO32, FGFR2, FLACC1, FOXI1, GATA3, INHBB, KCTD1, KLF4, KLF5, KLHDC7A, L3MBTL3, MAP3K1, MRPS18C, MYC, NF1, NRIP1, NTN4, OSR1, PIAS3, RCCD1, RIN3, RSBN1, SETBP1, TBX3, TCF7L2, TET2, TGFBR2, TLR1, TNFSF10, TNNI1, TOX3, TRIM27, TRPS1, WNT7B, ZBTB38, ZCCHC24, ZFP36L1, ZMIZ1, ZNF703

Column: 13059_2023_2898_MOESM2_ESM.xlsx-Genes_in_screen-Gene
Genes (1382): AAMP, ABHD8, ABI3BP, ABRAXAS1, ACAT1, ACO2, ACOT12, ACTN1, ADAM15, ADAM29, ADAMTS15, ADAMTS9, ADAP2, ADCY3, ADCY9, ADGRA2, ADGRD2, ADGRG7, ADIPOR1, ADRB3, ADSL, ADSS1, AFF4, AHI1, AHRR, AKAP1, AKAP12, AKAP7, AKAP9, AKR1C1, AKR1C2, AKR1C3, AKR1C4, AKR1C8, AKT1, AKTIP, ALK, ALS2CL, ALX1, AMDHD2, AMFR, ANKFN1, ANKIB1, ANKLE1, ANKRD16, ANKRD34A, ANKRD34B, ANKRD35, ANKRD55, ANO1, ANO8, ANP32E, ANXA11, ANXA13, AOPEP, AOX1, AP2A2, AP4B1, AP5B1, APC, APH1A, APOBEC3A, APOBEC3B, APOBEC3D, APOBEC3F, APOC1, AQP4, AQR, ARCN1, ARHGAP18, ARHGAP27, ARHGAP32, ARHGDIB, ARHGEF19, ARL17A, ARL17B, ARL8B, ARMC3, ARMC6, ARPC2, ARRDC3, ASB13, ASB4, ASCC2, ASCL2, ASTN2, ATAD2, ATAD5, ATE1, ATF4, ATF7IP, ATG10, ATM, ATP13A1, ATP2B4, ATP5F1A, ATP5ME, ATP6V0A1, ATR, ATXN1, ATXN10, ATXN7, AZGP1, AZI2, AZIN1, B3GNT2, B3GNT4, BABAM1, BAG3, BAIAP2L2, BANF1, BARX2, BAZ1B, BBS1, BBS2, BCKDHB, BCL2L15, BDH2, BECN1, BEST2, BHLHE40, BICDL1, BMI1, BOLA1, BORCS8, BORCS8-MEF2B, BRCA1, BRCA2, BRD9, BRF2, BRIP1, BRIX1, BRMS1, BTN2A1, BTN2A2, BTN3A1, BTN3A2, BZW1, C11orf65, C11orf68, C16orf95, C1QTNF1, C21orf91, C22orf31, C5orf15, CACNA1A, CADPS, CALML3, CALML5, CALR, CANT1, CAPNS2, CARD10, CASD1, CASKIN1, CASP10, CASP8, CASZ1, CATSPER2, CATSPERB, CATSPERT, CAVIN1, CBX2, CBX4, CBX6, CBX8, CBY1, CCDC117, CCDC12, CCDC127, CCDC170, CCDC18, CCDC38, CCDC40, CCDC43, CCDC87, CCDC88C, CCDC91, CCHCR1, CCND1, CCNE1, CCNF, CCR10, CCR2, CCT3, CCT4, CCT6A, CCT7, CCT8, CD151, CD160, CD2, CDC25A, CDC27, CDC40, CDC5L, CDCA7, CDCA7L, CDH1, CDH2, CDHR5, CDK4, CDK5RAP3, CDKAL1, CDKN2A, CDYL2, CEND1, CENPO, CENPS, CENPS-CORT, CES1, CFAP251, CFL1, CFLAR, CHD1L, CHD4, CHD9, CHEK1, CHEK2, CHID1, CHML, CHMP2A, CHMP6, CHN2, CHST9, CIART, CIB4, CILP2, CIMIP2C, CIROZ, CITED4, CKMT2, CKS1B, CLBA1, CLEC18A, CLIP4, CLK1, CLK2, CLPTM1L, CLTC, CMC1, CMC2, CMSS1, CMTR2, CNTD1, CNTNAP1, COA3, COASY, COIL, COL1A2, COL26A1, COL8A1, COMMD3, COMMD3-BMI1, COMP, COPA, COPB1, COPE, COPS2, COPS4, COPS6, COPS8, COPZ1, COQ2, COQ5, CORO7, CORO7-PAM16, COX11, COX6A1, CPLX1, CPNE1, CPOX, CPSF2, CPT1A, CPVL, CRACR2B, CREB5, CREBBP, CRHR1, CRIP2, CRISPLD1, CRLF1, CRLF3, CRTC1, CSDE1, CSE1L, CSNK1E, CSRP1, CST6, CTDNEP1, CTSD, CTSW, CUL5, CUX1, CXXC4, CYBRD1, CYP2D7, CYP51A1, DAND5, DAP3, DCAF17, DCAKD, DCBLD2, DCLRE1B, DCPH1, DCST2, DDA1, DDAH1, DDB1, DDR1, DDX10, DDX18, DDX46, DDX49, DDX51, DEAF1, DESI1, DFFA, DGKQ, DGLUCY, DHFR, DHPS, DHRS3, DHX29, DLGAP2, DLX1, DLX2, DNAAF19, DNAJA3, DNAJC1, DNAJC27, DNAL4, DNASE1, DNASE2, DNM2, DNMT3A, DPM3, DRAP1, DRD4, DUSP4, DYDC2, DYNC1H1, DYNC1I2, DYNLL1, DYNLRB2, E2F3, EBF1, EBLN1, ECT2, ECT2L, EDEM1, EDEM2, EDN1, EEF1AKMT2, EEF2, EFEMP2, EFNA1, EFNA3, EFNA4, EFR3B, EFTUD2, EHBP1L1, EHD1, EIF1AD, EIF2B4, EIF2S2, EIF3A, EIF3B, EIF3D, EIF3F, EIF3G, EIF3H, EIF3I, EIF4A3, ELK3, ELL, ENDOV, ENPP7, ENTREP3, EOMES, EPB41L4A, EPB41L5, EPS8L2, ERBB2, ERCC1, ERGIC2, ERH, ERLIN2, ESR1, ESRRG, ETF1, ETNK2, EVI2B, EWSR1, EXO1, EXOSC10, EXPH5, EZH1, FAM114A1, FAM149B1, FAM174B, FAM91A1, FANCC, FANCM, FAR2, FARSA, FAT4, FBH1, FBLN1, FBLN5, FBXO16, FBXO31, FBXO32, FBXO8, FBXW12, FBXW9, FDPS, FERMT1, FES, FGF10, FGFR2, FH, FIBP, FILIP1L, FIS1, FKBP8, FLACC1, FLI1, FLOT1, FMNL1, FMOD, FNDC3B, FOXC2, FOXI1, FOXL1, FRY, FSCN2, FSTL4, FTO, FTSJ3, FURIN, G6PC3, GABBR1, GAD1, GADD45GIP1, GAL, GALNT16, GAPT, GAR1, GATA3, GATAD1, GATAD2A, GATC, GATD1, GBA1, GCAT, GCDH, GCN1, GDAP2, GDF15, GDF9, GDI2, GET3, GFOD1, GFUS, GHDC, GHR, GHSR, GLI2, GLIS2, GMIP, GNL3, GOLGA5, GOLT1A, GON4L, GORASP2, GOSR1, GOT1L1, GPATCH2, GPBP1, GPBP1L1, GPCPD1, GPR156, GPR37L1, GPR68, GRHL2, GSDME, GSE1, GSK3B, GSTCD, GSTM1, GSTM2, GSTM3, GSTM4, GSTM5, GTF2IRD2B, GTF3C4, GTPBP1, GTPBP10, GTPBP3, H2AC20, H2AC21, H2AX, H2BC13, H2BC21, H2BC5, H4C13, H4C15, H4C16, HABP2, HAO2, HAPLN4, HAT1, HAUS8, HCFC1R1, HCN1, HCN3, HCRT, HDDC3, HEATR1, HELQ, HEPACAM2, HEXIM1, HIBADH, HIPK1, HJV, HLF, HMOX2, HNF4G, HNRNPC, HNRNPK, HNRNPM, HNRNPU, HOMER3, HOOK2, HPSE, HRAS, HRK, HROB, HS2ST1, HSCB, HSF2, HSPA13, HSPA4, HSPA9, HSPE1, HTRA1, HYCC2, ID4, IER2, IER3, IFI30, IFNE, IFT172, IGFBP5, IGSF21, IL15RA, IL2RA, IL6ST, IMP3, INF2, INHBB, INSL3, INTS12, INTS9, IPO9, IQCN, IRF1, IRF8, IRGQ, IRX3, IRX4, IRX5, IRX6, ISL1, IST1, ISYNA1, ITGA10, ITGA6, ITPK1, ITPR1, ITSN2, IYD, JADE2, JAZF1, JOSD1, JUNB, JUND, KANSL1, KARS1, KAT5, KCNH4, KCNJ4, KCNK7, KCNN4, KCNQ1, KCNU1, KCTD1, KDM6B, KHDC4, KIF7, KISS1, KLC1, KLF1, KLF4, KLF5, KLHDC10, KLHDC4, KLHDC7A, KLHL18, KLHL26, KLHL38, KLHL42, KLHL5, KMO, KPNB1, KRAS, KREMEN1, KRIT1, KRTCAP2, KXD1, KYAT3, L3MBTL3, LAD1, LAMA2, LGALS3BP, LGMN, LGR6, LIN54, LIX1L, LMO4, LNP1, LPAR2, LPCAT1, LPCAT2, LRATD2, LRRC14B, LRRC2, LRRC25, LRRC37A, LRRC37A2, LRRC3B, LRRC41, LRRC56, LRRC8B, LRRD1, LRRIQ1, LRRN2, LSM11, LSM4, LSM6, LSP1, LTO1, LURAP1, LYL1, LYPD5, MACROD1, MAEA, MAFF, MAGI3, MAN1A2, MAN2B1, MAN2C1, MANSC4, MAP1LC3A, MAP1LC3B, MAP1LC3B2, MAP1S, MAP3K1, MAP3K11, MAPT, MASP2, MAST1, MAST3, MAU2, MBLAC2, MCC, MCHR1, MCM8, MCUR1, MDC1, MDM4, MED13L, MED21, MEF2B, MEFV, MEI1, MEOX1, MEP1B, METAP2, METTL5, METTL8, MICALL1, MIEF1, MIER3, MIPOL1, MKLN1, MKRN1, MLLT10, MLX, MMD, MMP24, MOAP1, MOB2, MPP4, MRE11, MRPL10, MRPL23, MRPL34, MRPL49, MRPS18C, MRPS30, MRPS31, MRPS35, MRTFA, MSI1, MSTO1, MTERF1, MTHFD1L, MTHFSD, MTMR11, MTREX, MTX1, MUC1, MUC2, MUC6, MUS81, MUTYH, MYC, MYCT1, MYEOV, MYO9B, MYRF, NACA, NACC1, NAGLU, NAPA, NAPG, NBEAL2, NBPF10, NBPF12, NCAN, NCOA1, NDUFA13, NDUFB1, NDUFB3, NEBL, NEDD8, NEK10, NET1, NF1, NF2, NFASC, NFE2L1, NFIX, NIBAN3, NIF3L1, NIT2, NKX2-1, NKX2-8, NMNAT1, NNT, NOL12, NOL7, NPAT, NPHP3, NPM1, NPTXR, NR1H3, NR2C2AP, NR2F1, NR2F6, NRBF2, NRIP1, NSF, NSMCE2, NSUN2, NSUN4, NTAQ1, NTHL1, NTN4, NUDT13, NUDT17, NUDT21, NUP107, NUP133, NUP205, NUP42, NUP54, NUP93, NUP98, NXF1, NXNL1, OCEL1, OGFOD1, OLA1, OPTC, OR14J1, OR2A7, OR2J2, ORC2, OSR1, OTUD7B, OVOL1, OXLD1, PABPN1, PACS1, PAIP1, PALB2, PALM3, PAM16, PAPPA, PAX9, PBX4, PCBD2, PCNP, PCNX3, PDCD5, PDE4D, PDE4DIP, PDLIM4, PDPK1, PDZK1, PEG10, PEX1, PEX11B, PEX14, PFDN2, PFKFB3, PGLS, PGPEP1, PHB1, PHB2, PHF5A, PHLDA3, PHTF1, PIAS3, PICK1, PIDD1, PIGH, PIK3C2B, PIK3CA, PIK3R3, PILRA, PILRB, PINLYP, PITPNB, PKD1, PKLR, PKP1, PLA2G1B, PLA2G6, PLAUR, PLD1, PLEKHA1, PLEKHA6, PLEKHD1, PLEKHF1, PLEKHH1, PLEKHH3, PLEKHM1, PLEKHO1, PLEKHS1, PLOD2, PLPBP, PLVAP, PMF1, PNPLA2, PNPO, PODXL, POGLUT3, POLR1G, POLR1H, POLR2D, POLR2F, POLR2I, POLR2J, POLR2L, POLR3C, POLR3G, POLR3GL, POMC, POMGNT1, PON2, PPA2, PPFIA1, PPIE, PPIL3, PPM1K, PPM1N, PPP1CB, PPP1R12B, PPP1R12C, PPP1R13L, PPP1R15B, PPP1R9A, PPP2R1A, PPP2R1B, PPP4R3A, PRC1, PRDX2, PRICKLE2, PRKAB2, PRKCQ, PRKRIP1, PRMT7, PRPF19, PRPF3, PRPF31, PRPF38A, PRPF8, PRUNE1, PSMA1, PSMA2, PSMA3, PSMA6, PSMB2, PSMB3, PSMC1, PSMC2, PSMC3IP, PSMC4, PSMD1, PSMD11, PSMD6, PSMD7, PSME3, PSORS1C1, PSORS1C2, PTDSS2, PTEN, PTGER1, PTH1R, PTHLH, PTPN22, PTPN23, PTPN4, PTPRK, PVR, PXN, PYY, RAB11FIP1, RAB35, RAB3A, RAB5C, RAD23A, RAD23B, RAD50, RAD51B, RAD51C, RAD54L, RALB, RAMP2, RAN, RANBP9, RAPGEF4, RARA, RASA2, RASA4, RASSF7, RB1, RBL2, RBM17, RBM19, RBM48, RBM4B, RBM6, RBM8A, RBMXL1, RBP7, RBX1, RCCD1, RECQL, RELA, RELL1, REN, RETREG1, RETREG3, REX1BD, RFX1, RFXANK, RGS17, RHBDD3, RHOD, RHOF, RIC8A, RIN3, RMND1, RNASEH2A, RNASEH2C, RNF115, RNF135, RNF139, RNF213, RNF7, RNPEP, RPA1, RPA2, RPGRIP1L, RPL10A, RPL11, RPL12, RPL13, RPL14, RPL18, RPL18A, RPL19, RPL23A, RPL24, RPL26, RPL27, RPL3, RPL31, RPL32, RPL34, RPL35, RPL36, RPL37, RPL37A, RPL38, RPL4, RPL5, RPL6, RPL7, RPL7A, RPLP0, RPLP2, RPN2, RPS11, RPS13, RPS14, RPS15, RPS15A, RPS17, RPS18, RPS19, RPS20, RPS23, RPS24, RPS27A, RPS3, RPS3A, RPS5, RPS6, RPS6KA5, RPS7, RPS8, RPS9, RPSA, RRM1, RSBN1, RTBDN, RTN2, RUMY2, RUSC1, RUVBL1, RUVBL2, SACK1A, SAMD3, SAMD9, SAMSN1, SART1, SCAMP3, SCAMP5, SCARA5, SCT, SCTR, SCYL1, SDC1, SDHA, SEC22B, SEC31A, SEM1, SETBP1, SETD2, SETD9, SF3A1, SF3A2, SF3B1, SF3B2, SF3B3, SF3B4, SF3B5, SFMBT2, SFPQ, SGCE, SGSM3, SH3TC2, SHISA8, SIPA1, SIRT4, SIRT5, SIVA1, SKIC8, SKIDA1, SLC12A7, SLC14A2, SLC16A1, SLC22A5, SLC25A12, SLC25A13, SLC25A17, SLC25A21, SLC25A22, SLC25A26, SLC25A42, SLC26A1, SLC27A1, SLC30A8, SLC37A3, SLC38A10, SLC39A9, SLC4A7, SLC50A1, SLC6A15, SLC6A18, SLC6A19, SLC6A2, SLC6A3, SLX4, SMAD4, SMARCAL1, SMC3, SMG9, SMIM7, SMIM8, SMN2, SNRNP200, SNRNP27, SNRPD1, SNRPD2, SNRPE, SNTN, SNU13, SNUPN, SNX32, SOX13, SOX4, SP3, SP5, SPATA17, SPATA18, SPC24, SPDYA, SPPL2C, SPRING1, SRCAP, SREBF2, SRFBP1, SRGAP2C, SRL, SRM, SRSF1, SRSF3, SRSF9, SSBP2, SSBP4, ST13, STAT5A, STAT5B, STH, STK10, STK11, STK38L, STRADB, STT3B, STX10, STXBP4, SUB1, SUDS3, SUGP1, SUGP2, SULT4A1, SUN2, SUPT5H, SUPT6H, SUPV3L1, SURF1, SYCE2, SYMPK, SYNE1, SYNPR, SYT8, TAB2, TACC2, TALDO1, TAPBPL, TARDBP, TASOR2, TAX1BP1, TBC1D1, TBC1D16, TBC1D23, TBC1D24, TBC1D31, TBX3, TBX5, TC2N, TCAF1, TCF7L2, TEF, TEFM, TENT5A, TENT5C, TERT, TET2, TFAP4, TFG, TFIP11, TFPI2, TGFBR2, THBS3, THOC5, THOC7, TIMM10, TLCD5, TLK1, TLR1, TLR10, TM6SF2, TMC4, TMEM101, TMEM161A, TMEM167A, TMEM184B, TMEM185B, TMEM237, TMEM244, TMEM245, TMEM254, TMEM45A, TMEM59L, TMEM69, TMEM80, TMIE, TMPRSS6, TNC, TNFRSF13C, TNFSF10, TNNI1, TNNT3, TNPO2, TNS1, TOB2, TOMM70, TOP2B, TOX3, TP53, TP53BP1, TRAK2, TRAP1, TRAPPC2L, TRIAP1, TRIL, TRIM26, TRIM27, TRIM32, TRIM33, TRIM4, TRIM46, TRIOBP, TRIP13, TRIP6, TRIR, TRMT1, TRMT61B, TRMU, TRPS1, TRPT1, TSPAN1, TSPAN19, TSPAN4, TSPAN5, TSSK6, TTC28, TTC7B, TTLL12, TUBA1B, TUBAL3, TUBG1, TUBG2, TUBGCP2, TXNIP, TYW2, U2AF1, U2AF2, UBA52, UBD, UBE2T, UBLCP1, UCN3, UNC13A, UNC45A, UPF1, UQCRH, UQCRQ, URI1, USHBP1, USP19, USP25, USP39, UVSSA, VANGL1, VASN, VASP, VCAN, VCP, VDAC1, VEZT, VGLL3, VPS25, VPS33B, VPS45, VPS51, VPS52, WARS2, WDR12, WDR43, WDR83, WDR83OS, WNK4, WNT3, WNT7B, XAB2, XBP1, XPNPEP3, XPO1, XRCC2, XRCC5, XRCC6, XRN1, YAP1, YBEY, YJEFN3, YJU2B, YWHAZ, YY1, ZBTB2, ZBTB38, ZBTB7B, ZC3H11A, ZC3HC1, ZCCHC10, ZCCHC24, ZCCHC9, ZFP36L1, ZFPM2, ZFR, ZFYVE26, ZHX1, ZHX2, ZKSCAN8, ZMIZ1, ZNF101, ZNF155, ZNF165, ZNF207, ZNF222, ZNF230, ZNF234, ZNF283, ZNF284, ZNF311, ZNF322, ZNF334, ZNF354A, ZNF404, ZNF500, ZNF506, ZNF697, ZNF703, ZNF714, ZNF75A, ZNF786, ZNF823, ZNF90, ZNF93, ZNRF3, ZSCAN23, ZSCAN29, ZSCAN31, ZSWIM5

Column: 13059_2023_2898_MOESM6_ESM.xlsx-HiChIP_Interactions-Gene
Caption: found chromatin interactions with regions containing BC risk variants (Fig. 4A and Additional file **6**)  Additional file 6: Table S5. HiChIP interactions in K5+/K19+ and B80-T5 cells. Chromatin interactions between BC risk signals and genes at a 2Mb window
Genes (492): ABHD8, ACAT1, ACO2, ADAM15, ADCY3, ADCY9, ADSL, AFF4, AKAP9, AKTIP, ALS2, AMDHD1, ANKIB1, ANKLE1, ANO8, AP4B1, AP5B1, ARMC6, ARRDC3, ASH1L, ASTN2, ATAD2, ATF7IP, ATM, ATP13A1, ATP6V0A1, ATXN10, ATXN3, ATXN7, AZI2, BABAM1, BAIAP2L2, BANF1, BCL2L15, BECN1, BHLHE40, BMPR2, BORCS8, BORCS8-MEF2B, BZW1, C11orf65, C11orf68, C12orf60, C22orf23, C2orf69, C5orf15, CALR, CASD1, CASP10, CASP8, CASZ1, CAVIN1, CBX4, CBX8, CBY1, CCDC117, CCDC38, CCDC91, CCND1, CCNE1, CD151, CD160, CDCA7, CDCA7L, CDKAL1, CDKL3, CEND1, CENPN, CENPO, CENPS, CENPS-CORT, CETN3, CFL1, CFLAR, CHEK2, CILP2, CIRSR, CKS1B, CLK1, CLK2, CLPTM1L, CMC2, CMSS1, CNTD1, COA3, COASY, COL8A1, COPE, COQ2, CPSF2, CRACR2B, CREBBP, CSNK1E, CSRP1, CYBRD1, CYP51A1, DAP3, DCAF17, DCLRE1B, DCPH1, DDA1, DDX10, DDX17, DDX49, DEAF1, DESI1, DHX58, DLX1, DLX2, DMC1, DNAJA3, DNAJC1, DNAJC27, DNAJC7, DNAL4, DNASE2, DPM3, DRAP1, DUSP4, DYNC1I2, DYNLRB2, DYNLT4, E2F3, ECT2, EFCAB14, EFEMP2, EFNA1, EFNA3, EFNA4, EFR3B, EIF1AD, EIF4A3, ELK3, ELL, ENDOV, ENTREP3, EPS8, EPS8L2, EWSR1, EXO1, EXPH5, EZH1, FAM133B, FAM227A, FAM91A1, FARSA, FBXO32, FDPS, FIBP, FILIP1L, FKBP8, FLACC1, FNDC3B, FOSL1, FOXC2, FTO, FURIN, FZD7, GAA, GADD45GIP1, GAREM1, GATAD1, GATAD2A, GATD1, GBA1, GCDH, GDF9, GET3, GFOD1, GHDC, GLIS2, GMIP, GOLGA5, GOLT1A, GON4L, GORASP2, GPBP1, GPBP1L1, GPHRA, GPR68, GRHL2, GTPBP1, GTPBP3, H2BC15, H3C10, H3C11, H4C13, HAPLN4, HAT1, HAUS8, HCN3, HDDC3, HELQ, HIPK1, HSCB, HSPA13, HSPA4, HYCC2, IER2, IL6ST, INHBB, IRGQ, IRX3, IRX5, ISYNA1, ITGA6, JOSD1, JUNB, JUP, KAT5, KCNJ4, KCTD1, KDELR3, KIF3A, KIF9, KISS1, KLHDC7A, KLHL18, KLHL26, KLHL42, KRIT1, KRTCAP2, KXD1, L3MBTL2, L3MBTL3, LMO4, LNP1, LPAR2, LRATD2, LRRC41, LRRC56, LRRD1, MAFF, MAIP1, MANSC4, MAP3K1, MAP3K11, MAP3K20, MAST2, MAU2, MBOAT1, MCM8, MCUR1, MDM4, MEF2B, METTL8, MLLT10, MLX, MPP4, MRPL23, MRPL34, MRPS18C, MRPS30, MRPS35, MRTFA, MTERF1, MTX1, MUC1, MUS81, MVB12A, MYC, MYO9B, NAGLU, NBEAL2, NCEH1, NDUFA13, NDUFB1, NDUFB3, NEBL, NEK10, NIF3L1, NIT2, NKIRAS2, NOL7, NOP58, NPAT, NR2C2AP, NRIP1, NSUN4, NTAQ1, NTN4, NUDT17, OCEL1, ODAD4, OLA1, ORC2, P4HA2, PAM16, PANO1, PBX4, PCNX3, PDE4D, PDK1, PDLIM4, PDZK1, PEG10, PEX1, PEX14, PHF5A, PHLDA3, PHRF1, PHTF1, PIAS3, PICK1, PIDD1, PIK3R3, PITPNB, PLA2G6, PLAUR, PLEKHH3, PMVK, PNPLA2, POGLUT3, POLR2F, POLR2L, POLR3C, PON2, PPA2, PPIL3, PPP1CB, PPP1R15B, PPP1R9A, PPP2CA, PRC1, PRDX2, PRICKLE2, PSMC3IP, PSMD6, PSME3, PTGES3L, PTGES3L-AARSD1, PTH1R, PTHLH, PTPN22, PTRHD1, RAB5C, RAD23A, RAD50, RAD54L, RANBP9, RANGAP1, RASA2, RBBP5, RBM48, RBX1, RCCD1, RELA, RETREG3, REX1BD, RFXANK, RIN3, RMND1, RNASEH2C, RNF115, RNF135, RNF138, RNF139, RNF213, RNF7, RNH1, RPGRIP1L, RPL27, RPLP0, RPLP2, RPS6KA5, RRM2B, RSBN1, RUMY2, RUNDC1, RUSC1, SARAF, SART1, SCAMP3, SCRN3, SEPTIN8, SETD2, SETD9, SF3B2, SGCE, SGO2, SGSM3, SHC1, SHROOM1, SIRT4, SIRT5, SKIDA1, SKP1, SLC16A8, SLC22A4, SLC22A5, SLC25A12, SLC25A17, SLC25A21, SLC25A22, SLC25A36, SLC25A42, SLC27A1, SLC4A7, SLC50A1, SMG9, SNRPE, SNRPF, SNX32, SOX13, SP3, SPDYA, SRRM5, SSBP4, ST13, STAT3, STAT5B, STRADB, SUGP1, SUGP2, SUN2, SYCE2, SYT11, TALDO1, TARDBP, TBC1D23, TBX3, TCF7L2, TEF, TET2, TFAP4, TGFBR2, THBS3, THOC7, THSD8, TLK1, TLR10, TM6SF2, TMEM161A, TMEM184B, TMEM237, TMEM69, TMEM80, TNFSF10, TNRC6B, TOB2, TOMM70, TPTEP2-CSNK1E, TRAK2, TRAP1, TRIM27, TRIM32, TRIM46, TRIP11, TRIR, TRMT6, TRMT61B, TRPS1, TSPAN4, TSSK6, TTC28, TUBG1, TUBG2, TYW5, UBA52, UBE2B, UBE2Q1, UBE2T, UNC45A, UQCRH, UQCRQ, USE1, USP25, VDAC1, VPS25, VPS33B, WBP11, WDR43, WNK4, XBP1, XPNPEP3, XRCC6, YWHAZ, YY1AP1, ZBED6, ZBTB38, ZBTB7B, ZC3H11A, ZCCHC10, ZCWPW2, ZFP36L1, ZMIZ1, ZNF14, ZNF576, ZNF596, ZNF682, ZNF706, ZNRD2
